Paper: PMC6518761
Gene lists read by software from the paper's tables and supplementary files (Rummagene). Names were converted to human gene symbols, whatever the organism studied; row order is not kept.

Column: 12859_2019_2870_MOESM1_ESM.docx-6-Table_S7_Top_5_interaction_pairs_with_negative_correlation_coefficients_in_the_5_pathways_identified_by_function-driven_analysis_1
Caption: only a few miRNAs and their target genes have been validated through biological experiments [**1**]  Table S1. The total potential number of miRNA-gene pairs obtained by tallying different prediction algorithms. Table S2. Number of miRNA/gene interaction pairs in the prediction algorithms and experimentally validated databases included in the anamiR package. Table S3. Characteristics of anamiR and miRComb. Table S4. Pairs with negative correlation coefficients (GSE16558). Table S5. Pairs with negative correlation coefficients (GSE60371). Table S6. The default parameters used in the examples. Table S7. Top 5 interaction pairs with negative correlation coefficients in the 5 pathways identified by function-driven analysis. (DOCX 38 kb)
Genes (5): RPL38, RPL23A, RPL29, RPS23, RPS9
